Gene lists read by software from the paper's tables and supplementary files (Rummagene). Names were converted to human gene symbols, whatever the organism studied; row order is not kept.

Genes (71): ADA, ARTN, AXIN1, CCL11, CCL13, CCL19, CCL2, CCL20, CCL23, CCL25, CCL28, CCL4, CCL7, CCL8, CD244, CD274, CD40, CD5, CD6, CDCP1, CSF1, CST5, CX3CL1, CXCL1, CXCL10, CXCL11, CXCL5, CXCL6, CXCL9, DNER, FGF19, HGF, IFNG, IL10, IL10RA, IL10RB, IL12B, IL13, IL17A, IL17C, IL18, IL2, IL20RA, IL22RA1, IL2RB, IL4, IL5, IL6, IL7, KITLG, LIF, LIFR, LTA, MMP10, NGF, NRTN, NTF3, OSM, S100A12, SIRT2, SLAMF1, SULT1A1, TGFA, TNF, TNFRSF11B, TNFRSF9, TNFSF10, TNFSF11, TNFSF12, TNFSF14, TSLP
Column: Table1.xlsx-STable_2-Unnamed_2; Table1.xlsx-STable_10-Unnamed_0; Table1.xlsx-STable_11-Unnamed_0; Table1.xlsx-STable_12-Unnamed_0; Table1.xlsx-STable_13-Unnamed_0; and 8 more

Genes (21): CCL23, CD5, CDCP1, CSF1, CX3CL1, CXCL1, CXCL5, DNER, IL10, IL10RB, IL2, IL4, LIFR, LTA, NGF, NRTN, SLAMF1, SULT1A1, TNF, TNFRSF9, TNFSF11
Column: Table1.xlsx-STable_60-Unnamed_1

Genes (10): ARTN, CD40, CXCL1, CXCL5, DNER, HGF, IL7, KITLG, NTF3, TNFRSF11B
Column: Table1.xlsx-STable_62-Unnamed_1

Genes (10): CCL20, CXCL5, FGF19, HGF, IFNG, IL2RB, IL4, NGF, SIRT2, TNFRSF9
Column: Table1.xlsx-STable_63-Unnamed_1

Paper: PMC11368746
